Paper: PMC7921413 (part 4 of 6)
Source: Rummagene, which extracts columns of genes from supplementary tables. Genes are given as human symbols even where the study used another organism, and not in the table's order.

Column: 41467_2021_21650_MOESM5_ESM.xlsx-002_DE-CD34-_Blasts_Intermediate
Caption: all four patients along with data from CD34+ bone marrow cells of a healthy individual**2**  Supplementary Data 2
Genes (1878): AAK1, ABCA1, ABCA6, ABCA7, ABCA8, ABCC2, ABCC3, ABCD1, ABCF1, ABHD15, ABHD5, ABI3, ABL2, ABR, ACAP3, ACAT1, ACER3, ACOT9, ACP3, ACTN1, ACTN4, ACTR2, ACTR3, ACVR1B, ADA2, ADAM10, ADAM23, ADAP1, ADAP2, ADCY9, ADD3, ADGRA2, ADGRG2, ADIPOR2, ADPRH, ADRB2, AFF2, AFG2A, AGAP6, AGFG1, AGMAT, AGO4, AGPAT3, AGTPBP1, AGTRAP, AHCTF1, AHNAK, AHR, AIFM3, AKAP13, AKAP7, AKAP9, AKNA, AKT1, ALDH3A2, ALDH3B1, ALOX5, ALOX5AP, ALYREF, ANKIB1, ANKMY1, ANKRD11, ANKRD12, ANKRD13A, ANKRD13D, ANKRD17, ANKRD18A, ANKRD22, ANKRD26, ANKRD35, ANKRD50, ANKRD9, ANLN, ANP32B, ANXA2, ANXA2R, ANXA5, AOAH, AP1S2, AP1S3, AP2A1, AP3B1, AP3D1, AP5B1, APAF1, APLP2, APOBEC3A, APOBR, ARAP1, ARAP3, AREL1, ARFGEF1, ARHGAP11A, ARHGAP11B, ARHGAP18, ARHGAP19, ARHGAP21, ARHGAP24, ARHGAP26, ARHGAP30, ARHGAP35, ARHGEF1, ARHGEF10L, ARHGEF11, ARHGEF12, ARHGEF40, ARID1A, ARID3A, ARIH1, ARL4C, ARL8B, ARSD, ARTN, ASAP1, ASCC3, ASF1B, ASGR2, ASH1L, ASIC2, ASL, ASPH, ASPM, ASPSCR1, ASRGL1, ASXL1, ASXL2, ASXL3, ATAD2, ATAD2B, ATAD5, ATF4, ATG2A, ATG3, ATG7, ATL3, ATM, ATP11A, ATP13A3, ATP23, ATP2A2, ATP2B1, ATP6V0D1, ATP6V1A, ATP6V1B2, ATP6V1E1, ATP8B3, ATXN1, ATXN7L1, ATXN7L3, AURKA, AURKB, AXIN1, AZIN2, AZU1, B3GALT2, B3GALT6, B4GALT5, BAHCC1, BAIAP2, BASP1, BAZ1A, BAZ1B, BAZ2A, BAZ2B, BBC3, BCL2, BCL2L11, BCL2L12, BCL3, BCL6, BCLAF1, BDP1, BICD2, BICRA, BLM, BLTP1, BLTP2, BLTP3B, BMAL1, BOD1L1, BPNT2, BPTF, BRAT1, BRCA1, BRCA2, BRD1, BRD10, BRD4, BRD7, BRI3, BRI3BP, BST1, BTAF1, BTBD2, BTBD6, BTG1, BTK, BUB1, BUB1B, C19orf38, C2CD2L, C3, C4orf33, C6orf89, C8orf82, CA2, CA5A, CAB39, CABYR, CACNA2D3, CACNA2D4, CADM1, CALM1, CAMK2D, CAMTA2, CANX, CAPN15, CAPN2, CAPNS1, CARD9, CASK, CAST, CASZ1, CATSPER1, CBL, CBX4, CC2D2A, CCAR1, CCDC150, CCDC159, CCDC18, CCDC186, CCDC69, CCDC82, CCDC88A, CCDC88B, CCDC88C, CCDC93, CCL23, CCL3, CCL5, CCNA1, CCNA2, CCNB2, CCNF, CCNY, CCR1, CCSAP, CD14, CD180, CD1D, CD209, CD300C, CD300E, CD300LB, CD300LF, CD33, CD36, CD4, CD70, CD84, CD86, CD93, CDA, CDC20, CDC25B, CDC42BPB, CDC42EP1, CDC42EP3, CDCA2, CDCA3, CDCA8, CDH1, CDH23, CDK1, CDK11B, CDK12, CDK13, CDK19, CDK5RAP2, CDKN2A, CDKN2B, CDKN2C, CDKN2D, CDKN3, CDT1, CDV3, CDYL, CEBPD, CELF1, CELSR1, CENPB, CENPE, CENPF, CENPK, CEP128, CEP135, CEP152, CEP162, CEP164, CEP192, CEP350, CEP55, CEP63, CEP78, CES1, CFAP54, CFD, CFLAR, CFP, CHCHD10, CHD3, CHD7, CHD8, CHFR, CHML, CHMP4B, CHRNB4, CHST15, CHST2, CHSY1, CIC, CILK1, CIMAP1B, CIT, CITED4, CKAP2L, CKAP4, CLASP2, CLCF1, CLCN3, CLEC12A, CLEC18A, CLEC1B, CLEC4D, CLEC4E, CLEC7A, CLIP1, CLPB, CLPTM1L, CLSPN, CLSTN2, CLTC, CLTCL1, CMIP, CMTM4, CNIH4, CNTLN, CNTN5, CNTRL, CNTROB, COG2, COG4, COL4A4, COL6A3, COL7A1, COL9A2, CORO1A, CORO2A, COTL1, CPD, CPEB2, CPEB4, CPM, CPNE5, CPPED1, CPQ, CPSF2, CPVL, CR1, CREB3L2, CREBBP, CRIP1, CRIP3, CRYBG1, CRYBG3, CSF1R, CSF2RA, CSNK1G1, CSPG4, CST3, CSTA, CT45A1, CT45A10, CT45A3, CT45A5, CT45A9, CTDP1, CTDSP1, CTSB, CTSG, CTSH, CTSL, CTSS, CTSV, CUL3, CUL9, CX3CR1, CXCR2, CXCR4, CYBA, CYBB, CYCS, CYP27A1, CYRIA, CYRIB, DAAM1, DAAM2, DACH1, DAPP1, DAZAP1, DBNL, DCAF7, DCC, DCLRE1C, DDB2, DDI2, DDX21, DDX39B, DDX42, DDX46, DDX6, DDX60L, DEFB1, DEFB119, DENND10, DENND1A, DENND3, DENND4A, DENND4B, DEPDC1, DEPDC5, DESI1, DGKD, DGKG, DHFR, DHRS7B, DHRS9, DHX15, DIAPH1, DIAPH2, DIAPH3, DICER1, DISC1, DISP2, DLG1, DLGAP2, DLGAP5, DMXL2, DNAH1, DNAH17, DNAH5, DNAH6, DNAJA2, DNAJA4, DNAJC13, DNAJC21, DNAJC5, DNAJC5B, DNASE1, DNM1L, DNM2, DNMT1, DOCK10, DOCK11, DOCK5, DOCK8, DOK2, DOP1B, DOT1L, DPEP2, DPP8, DPYSL2, DSTYK, DTNA, DTX4, DUS1L, DUSP6, DYNC1H1, DYRK1A, DYRK2, DYSF, E2F3, E2F7, E2F8, ECE1, ECHDC1, ECHDC2, ECPAS, ECT2, EDEM3, EEA1, EEF2K, EEIG2, EFHD2, EFNB3, EFR3A, EGR1, EHBP1L1, EIF3A, EIF3B, EIF4A1, EIF4E2, EIF4EBP2, EIF4G1, EIF4G3, EIF5, ELF4, EMB, EMILIN2, EML2, EML4, EMP3, ENC1, ENTPD1, EP300, EP400, EPB41L2, EPHA4, EPHB3, EPN1, EPS8, EPS8L1, ERBIN, ERC1, ERLIN1, ERLIN2, ERP29, ESCO2, ESPL1, ESYT2, ESYT3, EVI2A, EVI2B, EVI5, EXOC3, EXOC8, EZH2, EZR, F13A1, F8A1, FAAP24, FAF1, FAM107B, FAM110B, FAM120A, FAM135B, FAM168A, FAM193B, FAM20B, FAM20C, FAM78A, FANCD2, FANCI, FAR1, FBN2, FBP1, FBRS, FBRSL1, FBXL17, FBXL19, FBXL5, FBXO22, FBXO41, FBXO42, FBXO9, FBXW7, FCAR, FCER1G, FCER2, FCGR1A, FCGR2A, FCGR2C, FCN1, FCN2, FER, FER1L5, FES, FEZ1, FGD2, FGD4, FGL2, FGR, FKBP15, FLACC1, FLNA, FLNB, FLOT2, FMN1, FMNL1, FMR1, FNBP4, FNDC3B, FNIP2, FOSB, FOSL2, FOXM1, FOXN2, FOXP4, FPR1, FRAT1, FRAT2, FRMD3, FRMD5, FURIN, FUT4, FYB1, FYN, G0S2, GABBR1, GABPB2, GAK, GALC, GALNT1, GALNT10, GAPT, GAREM2, GAS2L3, GAS7, GATA1, GATAD1, GATAD2A, GDPD5, GEN1, GFOD2, GGA2, GGNBP2, GGT1, GIMAP4, GINS4, GIPR, GIT1, GK5, GLYR1, GM2A, GMEB1, GMFB, GMIP, GNAQ, GNAS, GNB1, GNB2, GNS, GOLGA1, GOLGA2, GOLGA3, GOLGA4, GOLGA6L7, GOLGA8J, GOLGA8M, GOLGA8N, GOLGA8O, GOLGA8R, GOLGA8S, GOLGB1, GPAT4, GPATCH2, GPCPD1, GPD2, GPI, GPR132, GPR160, GPR18, GPR183, GPR65, GPR85, GPT2, GRIPAP1, GRK2, GRK5, GRK6, GRN, GRTP1, GSE1, GSR, GTF2A1, GTPBP2, GTSE1, GTSF1, GUSB, H2AJ, H2AX, H3C2, H3C3, H6PD, HADHA, HAL, HAUS8, HBA1, HBA2, HBEGF, HBG1, HBZ, HCFC1, HCK, HCLS1, HCST, HDAC10, HDAC4, HDAC9, HDGF, HEATR5A, HEBP2, HECA, HELB, HELZ2, HERPUD1, HES6, HGF, HIP1, HIPK1, HIPK2, HIPK3, HJURP, HK3, HLX, HMGB3, HMGXB4, HMMR, HNMT, HNRNPU, HNRNPUL2, HOMER3, HOOK3, HOXA3, HOXA4, HOXA5, HOXA6, HOXB4, HP, HRH2, HSD17B4, HSPA12B, HSPA6, HSPB6, HUWE1, HVCN1, HYCC1, IBTK, ID2, IDE, IDH1, IER2, IER3, IER5, IFI30, IFNGR1, IFNGR2, IGF2R, IGHMBP2, IGSF6, IL10RA, IL13RA1, IL17RA, IL1RAP, IL1RN, IL31RA, IL6R, ILRUN, IMMT, IMPDH1, INAVA, INCENP, INF2, INIP, INPPL1, INTS1, INTS3, INTS6, IPCEF1, IPMK, IPO7, IPO8, IQCE, IQGAP1, IQGAP3, IQSEC1, IRAK1, IRAK3, IRAK4, IRF2BP2, IRF3, IRF8, IRS2, ISLR2, ITGA7, ITGAD, ITGAL, ITGAM, ITGAX, ITGB2, ITK, ITPK1, ITPR1, ITPR2, ITPRIP, ITPRIPL2, ITSN1, ITSN2, IVNS1ABP, JARID2, JAZF1, JMJD1C, JOSD2, KAT2B, KBTBD11, KCNC3, KCNE3, KCNE5, KCNH2, KCNH6, KCNK6, KCNMA1, KCNQ1, KCP, KCTD1, KCTD12, KDM2A, KDM3B, KDM5A, KDM6B, KDM7A, KHSRP, KIAA0232, KIAA0319L, KIAA0513, KIAA0930, KIAA2013, KIF11, KIF13B, KIF14, KIF15, KIF16B, KIF17, KIF18A, KIF18B, KIF1B, KIF1C, KIF20A, KIF20B, KIF21B, KIF22, KIF23, KIF26B, KIF2C, KIF4A, KIF4B, KIF5B, KIF5C, KIFC1, KLB, KLF11, KLF13, KLF2, KLF4, KLHL2, KLHL8, KLK11, KLRD1, KMT2B, KMT2C, KMT2D, KMT5A, KNL1, KNTC1, KPNA2, KPNA6, KYNU, LACTB, LAIR1, LAMB1, LAMP1, LAP3, LARP1, LCMT2, LCOR, LCORL, LDLR, LDLRAD3, LFNG, LGALS1, LGALS12, LGALS2, LGALS3, LILRA1, LILRA2, LILRA5, LILRA6, LILRB1, LILRB2, LILRB3, LILRB4, LIN7A, LMNA, LMNB1, LMNB2, LMO4, LNPEP, LONRF3, LPAR4, LPCAT1, LPGAT1, LPL, LPP, LRG1, LRP1, LRP8, LRRC25, LRRC4, LRRC58, LRRC8C, LRRFIP1, LRRK2, LRRTM2, LST1, LTB4R, LTBP1, LTK, LY86, LY96, LYAR, LYN, LYST, LYZ, MACF1, MAFB, MAFG, MALT1, MAN1C1, MAN2A1, MANF, MAP2K2, MAP2K3, MAP2K7, MAP3K1, MAP3K2, MAP4K4, MAPK1, MAPK9, MAPKAPK2, MARCKS, MARCO, MARK2, MARK3, MASTL, MAVS, MBD2, MBD3, MBD6, MCL1, MCM10, MCM8, MCMBP, MCTP1, MCU, MDFIC, ME2, MECOM, MED1, MED13, MED13L, MEF2A, MEF2D, MEFV, MEGF9, METAP2, METRNL, MFSD1, MFSD2A, MGA, MGAT1, MIB2, MICAL1, MICAL2, MICALL2, MICU1, MID1IP1, MIDN, MIF, MILR1, MINDY2, MIS18BP1, MITF, MKI67, MKNK1, MKNK2, MLEC, MLLT1, MLYCD, MMP17, MNDA, MNT, MOB3A, MOB3B, MON1B, MOSPD2, MPEG1, MPHOSPH6, MPO, MPP2, MPP7, MROH1, MRPL33, MRPL41, MRPS5, MS4A14, MS4A2, MS4A3, MS4A4A, MS4A4E, MS4A6A, MS4A7, MSL1, MSL3, MT-ND3, MT1E, MT1F, MT2A, MTCL2, MTDH, MTF1, MTFR2, MTHFD2, MTIF2, MTMR11, MTMR9, MTO1, MTREX, MTSS1, MUC1, MUC12, MUC19, MUC2, MX2, MXD3, MXI1, MYADM, MYBL2, MYCBP2, MYO15A, MYO16, MYO1C, MYO1F, MYO1G, MYO5A, MYO9B, MYOF, MYRF, N4BP1, N4BP2, NAA15, NAA16, NACC1, NACC2, NADK, NAGA, NAGK, NAIP, NAMPT, NBEAL2, NBPF10, NCAM1, NCAPD2, NCAPG, NCAPG2, NCAPH, NCEH1, NCF1, NCF2, NCKAP1L, NCOA1, NCOA3, NCOA6, NCOR2, NCR3LG1, NDC80, NDRG1, NDST1, NEB, NEDD9, NEGR1, NEIL3, NEK2, NETO2, NF1, NFAM1, NFATC2IP, NFE2L1, NFIC, NFKB1, NFKB2, NHSL2, NIBAN1, NIBAN2, NID1, NIN, NIPBL, NKG7, NKTR, NLRC4, NLRC5, NLRP1, NLRP12, NLRP3, NMUR1, NOD2, NOM1, NOSTRIN, NOX5, NPEPL1, NPHP4, NPL, NPLOC4, NPTN, NR4A2, NRG4, NRGN, NRIP3, NRM, NSA2, NSD1, NSD2, NSMF, NTRK3, NUCKS1, NUDT16, NUF2, NUFIP2, NUMB, NUP205, NUP210, NUP214, NUP50, NUP58, NUP62, NUSAP1, NUTM2G, NXPE3, OCEL1, OGDH, OGFR, OGFRL1, OLIG1, OMD, OR11H1, OR4F17, ORC6, OSBP, OSBPL11, OSBPL5, OSBPL6, OSBPL8, OSCAR, OSTF1, OTUD4, OTUD7A, OTULIN, OXA1L, P2RX7, P2RY13, P2RY2, PABPC3, PABPC4, PACC1, PACS2, PADI2, PAG1, PAK1, PAK2, PANX2, PARP8, PBRM1, PBX2, PBX3, PCED1B, PCLAF, PCM1, PCNX1, PCNX3, PCNX4, PCSK5, PCSK7, PCYT1A, PDCD10, PDCD7, PDE1B, PDE3B, PDE4A, PDE4D, PDE7A, PDK4, PDLIM5, PDXK, PEAK3, PGAP6, PGCKA1, PGP, PGPEP1, PHACTR3, PHC2, PHF19, PHF2, PHF20L1, PHF3, PHF8, PHIP, PHKA2, PHTF2, PIAS4, PICALM, PID1, PIEZO1, PIF1, PIGU, PIK3AP1, PIK3CB, PIK3CG, PILRA, PIWIL4, PKLR, PLAUR, PLB1, PLBD1, PLCB2, PLCB3, PLD1, PLD3, PLEC, PLEK, PLEKHA2, PLEKHG1, PLK1, PLK2, PLOD1, PLOD3, PLP2, PLPPR3, PNKP, PNP, PNPLA1, PNPLA6, POFUT4, POGK, POLD3, POLE3, POLE4, POLK, POLQ, POU2F2, PPARA, PPARGC1A, PPARGC1B, PPFIA4, PPIF, PPM1G, PPP1R10, PPP1R12A, PPP1R12B, PPP1R12C, PPP1R14B, PPP1R27, PPP1R3D, PPP1R9B, PPP2R2D, PPP4R3A, PPP6R3, PRC1, PRDM2, PREX1, PRICKLE1, PRKACA, PRKAG2, PRKAR2A, PRKAR2B, PRKCA, PRKCB, PRKCD, PRKCG, PRKCSH, PRKN, PRLR, PROK2, PRP4K, PRPF19, PRPF38B, PRPF8, PRR11, PRR12, PRR14L, PRRC2C, PRRG4, PRSS21, PSD4, PSEN1, PSTPIP1, PSTPIP2, PTAFR, PTBP1, PTBP3, PTDSS1, PTGER3, PTGR3, PTK2B, PTP4A2, PTPN12, PTPN14, PTPN18, PTPN2, PTPN7, PTPN9, PTPRE, PTPRG, PTPRJ, PURA, PXK, PXYLP1, PYGB, QKI, QSER1, QSOX1, RAB11FIP1, RAB21, RAB27A, RAB29, RAB31, RAB3GAP2, RAB44, RABGAP1L, RABL6, RAC1, RACGAP1, RAD51AP1, RALGAPB, RANGAP1, RAPGEF1, RASA2, RASGRP4, RASSF2, RASSF3, RASSF4, RB1, RBBP6, RBL1, RBM25, RBM41, RBM47, RBMS1, RBPJ, RCAN1, RCC2, RCN3, RCOR1, RECQL4, REEP3, REEP4, REEP5, RELT, RESF1, RETN, REXO1, RFC1, RFLNB, RFX2, RFX8, RGCC, RGS18, RHAG, RHBDF2, RHBDL2, RHOG, RHOQ, RHOU, RICTOR, RIF1, RIMS2, RIN1, RINL, RIOK3, RIPOR2, RMI1, RNASE1, RNASE2, RNASE3, RNASE6, RNF169, RNF20, RNF213, RNH1, RNPEP, RNPEPL1, ROCK1, ROCK2, RPA4, RPL28, RPS6KA3, RPS6KA5, RRBP1, RRM2, RRP12, RSF1, RSRC1, RUMY1, RUMY2, RUMY3, RUMY4, RUNX1T1, RUNX2, RXFP2, RXRA, RYK, RYR1, S100A10, S100A11, S100A12, S100A4, S100A6, S100A8, S100A9, S1PR3, SACK1D, SACS, SAG, SAMD1, SAMD4B, SAMHD1, SAMSN1, SAP30, SAPCD2, SART3, SAT1, SATB2, SCAF1, SCAPER, SCIMP, SCLT1, SCPEP1, SCUBE1, SDCBP, SDF2L1, SEC11A, SEC63, SECTM1, SEL1L, SEL1L3, SELENON, SEMA4A, SEMA4D, SENP6, SERBP1, SERINC2, SERPINA1, SERPINB10, SERPINB2, SERPINB8, SERPINI2, SETD2, SETD5, SETD7, SETX, SFMBT1, SFPQ, SFSWAP, SGK1, SGK3, SGMS2, SGO2, SGSH, SH2B3, SH3BP1, SH3BP2, SH3GLB2, SHC2, SHCBP1, SHKBP1, SHPRH, SHTN1, SIGLEC12, SIGLEC9, SIK3, SIRPA, SIRPB1, SIRPB2, SIRT7, SKA1, SKI, SLA, SLC10A7, SLC11A1, SLC15A2, SLC15A3, SLC16A3, SLC17A2, SLC1A3, SLC1A4, SLC22A15, SLC24A4, SLC25A20, SLC25A21, SLC25A28, SLC25A37, SLC26A2, SLC26A6, SLC29A1, SLC2A14, SLC2A3, SLC2A4RG, SLC2A6, SLC2A9, SLC30A1, SLC31A1, SLC35E1, SLC36A1, SLC36A4, SLC37A2, SLC38A10, SLC38A12, SLC39A7, SLC43A2, SLC44A1, SLC45A4, SLC4A3, SLC66A1, SLC67A1, SLC6A20, SLC75A1, SLC7A7, SLC8A1, SLCO3A1, SLCO4C1, SLFN5, SLITRK4, SLMAP, SLTM, SLX4, SMAD2, SMAP2, SMARCA2, SMC1A, SMC2, SMC6, SMCHD1, SMG1, SMIM7, SNAPC4, SNTB2, SNX10, SNX18, SNX24, SNX27, SNX30, SOAT1, SORT1, SOS1, SOS2, SP1, SP110, SPAG5, SPAG9, SPATA1, SPC24, SPC25, SPDL1, SPECC1, SPEF2, SPEN, SPI1, SPOCK1, SPOPL, SPPL2A, SPPL3, SPTAN1, SPTB, SPTLC2, SREK1, SRF, SRGAP1, SRGAP2, SRGAP2B, SRGAP2C, SRGAP3, SRGN, SRRM2, SRSF4, SSH1, SSH2, SSX2IP, ST14, ST3GAL3, ST3GAL6, ST8SIA4, STAR, STAT6, STEAP3, STIL, STK10, STK11, STK11IP, STK17A, STK31, STK39, STK4, STS, STX11, STX2, STXBP2, SUCLG2, SUGP2, SULF2, SUPT5H, SUZ12, SV2C, SVEP1, SYCP2, SYNE3, SYS1, SYT17, SYT2, TACC1, TADA2A, TADA2B, TADA3, TAF1, TAF3, TAF4, TANC2, TAOK1, TARP, TASL, TASOR, TASOR2, TBC1D1, TBC1D10B, TBC1D5, TBC1D8, TBL1X, TBL1XR1, TCF20, TCF25, TDRD7, TECPR1, TECPR2, TEDC1, TENT4B, TENT5A, TEP1, TESC, TET2, TET3, TEX2, TFCP2L1, TFEC, TGM2, TGOLN2, THBS4, THEMIS2, TICRR, TIFAB, TIMELESS, TIMP1, TIMP2, TIPE1, TK1, TKT, TLCD4, TLE1, TLE4, TLK2, TLN1, TLR2, TLR4, TLR5, TLR7, TLR8, TMED8, TMEM131, TMEM167A, TMEM170B, TMEM175, TMEM229A, TMOD3, TMPO, TMT1A, TMT1B, TNFAIP2, TNFAIP8, TNFRSF10B, TNFRSF1B, TNFSF10, TNFSF13B, TNNI2, TNNT1, TNPO1, TNRC6A, TNS3, TOM1, TONSL, TOP1, TOP1MT, TOP2A, TOP2B, TP53BP2, TP53INP2, TPCN2, TPPP3, TPX2, TRAPPC10, TRAPPC8, TREM1, TRERF1, TRIB1, TRIM11, TRIM25, TRIM28, TRIM33, TRIM38, TRIM44, TRIM8, TRIP12, TRMT6, TROAP, TRPC6, TRPM2, TRPM4, TSC2, TSKS, TSPAN14, TSPOAP1, TST, TTC21A, TTK, TTL, TTYH3, TUBB2B, TUG1, TUT7, TXNIP, TYK2, TYMP, TYROBP, U2AF2, UAP1L1, UBA1, UBALD2, UBASH3A, UBASH3B, UBE2C, UBE2E2, UBE2M, UBE2Q2, UBE3C, UBN1, UBP1, UBQLN1, UBR3, UBR4, UBR5, UBXN11, UGCG, UGGT1, UGGT2, UHMK1, UHRF1, UIMC1, UNC119, UNC13B, UNC5A, UNC93B1, UPF1, UPF3A, UPK3A, UPP1, URB1, USB1, USF2, USP1, USP25, USP3, USP31, USP32, USP34, USP48, USP7, USP8, UTP20, UTRN, UVSSA, VAMP3, VASP, VCAN, VCL, VCPIP1, VDR, VEGFA, VILL, VIM, VIRMA, VLDLR, VNN2, VPS13B, VPS13C, VPS13D, VPS53, VPS9D1, VSIG2, VSTM1, WAC, WARS1, WAS, WDFY1, WDFY2, WDFY3, WDFY4, WDR26, WDR49, WDR62, WDR82, WEE1, WFDC1, WIPF2, WNK1, WSB2, XPO1, XRCC4, XYLB, XYLT1, YTHDF1, YWHAB, YWHAZ, YY1, ZBTB11, ZBTB40, ZBTB43, ZBTB7A, ZBTB7B, ZC3H13, ZC3H18, ZC3H6, ZCCHC14, ZCCHC2, ZCCHC24, ZCWPW1, ZDHHC18, ZDHHC3, ZDHHC5, ZEB2, ZFAND5, ZFP37, ZFP91, ZFPM1, ZFYVE16, ZHX3, ZMAT2, ZMAT3, ZMIZ2, ZMYND19, ZNF106, ZNF143, ZNF217, ZNF236, ZNF318, ZNF367, ZNF385A, ZNF438, ZNF503, ZNF512B, ZNF518A, ZNF534, ZNF609, ZNF621, ZNF641, ZNF787, ZNF800, ZPLD1, ZRSR2, ZSWIM6, ZWILCH, ZYG11B, ZZEF1

Column: 41467_2021_21650_MOESM5_ESM.xlsx-002_DE-CD34-_Blasts_Unclear
Caption: all four patients along with data from CD34+ bone marrow cells of a healthy individual**2**  Supplementary Data 2
Genes (737): AAK1, ABCA8, ABCC3, ABCC9, ABCD1, ABLIM3, ABR, ACACB, ACO1, ACP3, ACSM2A, ACSM2B, ADA2, ADAM10, ADAM19, ADAM29, ADAP1, ADD2, AGFG1, AHNAK2, AIM2, AKAP6, ALDH3B1, ALDH7A1, ALG14, ALOX5AP, ANK1, ANKRD11, ANKRD22, ANKRD35, ANKS1B, ANXA2, ANXA5, AOAH, AP5B1, APAF1, APOB, APOBEC3A, APOBR, APOC1, APOE, ARAP3, ARHGAP21, ARHGAP26, ARHGAP30, ARHGAP32, ARHGAP42, ARHGAP6, ARHGEF10L, ARHGEF11, ARHGEF28, ARID3A, ARPIN, ASAP1, ASGR1, ASGR2, ASPM, ATM, ATP11A, ATP13A3, ATP2A2, ATP6V0A1, ATP7B, ATXN7L3, AVL9, AXL, AZU1, B4GALT5, BASP1, BAZ1B, BAZ2A, BCAR1, BCL2L11, BCL6, BIRC5, BPNT2, BRI3BP, C2orf15, C3, C4A, C4B, C5, CACNA2D3, CACNA2D4, CADM1, CAMK2D, CASP5, CAST, CC2D2A, CCDC150, CCDC170, CCDC69, CCDC88A, CCDC88B, CCR1, CD101, CD1D, CD300LB, CD36, CD84, CD86, CD93, CDC42EP1, CDC42EP3, CDH23, CDK15, CDYL2, CELF4, CENPE, CENPF, CEP120, CEP152, CFAP54, CFAP74, CFD, CHD5, CHD7, CHL1, CHST15, CITED4, CKAP4, CLEC12A, CLEC1B, CLEC4D, CLEC4E, CLEC7A, CLIP1, CLPB, CLSTN2, CLTCL1, CMIP, CNTN5, COBL, COL11A1, COL14A1, COL2A1, COL4A4, COL6A3, COL9A2, CPD, CPEB2, CPLX4, CPM, CPNE5, CPOX, CPS1, CPSF2, CR1, CRYBG1, CRYBG3, CSTA, CT45A1, CT45A10, CTSH, CTTN, CUL9, CUZD1, CX3CR1, CXADR, CXCR2, CYBB, CYP1B1, CYP2D6, DCC, DDX21, DDX46, DDX60L, DEFB119, DEPDC5, DESI1, DGKB, DHRS3, DHRS9, DIAPH1, DIAPH3, DIP2C, DLC1, DLGAP5, DMXL2, DNAH5, DNAH6, DNAJC13, DNAJC16, DNMT1, DOCK10, DOCK5, DPP10, DPP6, DPY19L3, DRAXIN, DSG4, DTNA, DYNC2H1, DYSF, ECE1, ECPAS, EEF1A1, EFHD2, EHD4, ELAPOR1, EMB, EMILIN2, ENTPD1, EPB41L2, EPHA4, EPRS1, ERBB4, ERLIN2, ESCO2, ESPL1, ESRRG, ETV1, EVI2B, EVI5, F13A1, F5, FABP3, FAF1, FAM107B, FAM110B, FAM114A1, FAM168A, FAM178B, FAM186A, FAM20C, FAM81A, FAM89A, FAT3, FAT4, FBN2, FBXL5, FCER1G, FCER2, FCGR1A, FCGR2A, FCN1, FEZ1, FGD2, FGD4, FGF14, FGL2, FGR, FH, FKBP15, FMN1, FMNL1, FNDC3B, FOSL2, FOXP2, FRMD3, FRRS1L, FYB1, FYB2, G0S2, GABBR1, GABRG2, GAD1, GAGE4, GAL, GALC, GAREM2, GAS7, GATA1, GINS4, GK5, GLDC, GNB1L, GOLGA6L7, GOLGA7B, GOLGA8S, GPAM, GPD2, GPR143, GPR65, GPR85, GRIA4, GRIK1, GRIK4, GRM6, GRM7, GSR, GTSF1, HAL, HBA1, HBA2, HBG1, HBG2, HBZ, HDAC9, HERPUD1, HIP1, HIPK2, HK3, HMCN2, HMMR, HNRNPLL, HNRNPUL1, HOMER3, HPD, HRH2, HUWE1, HYDIN, IDH1, IER3, IGF2R, IGSF6, IL10RA, IL17RA, IL18RAP, IL1RAP, IL31RA, IL6R, INAVA, INCENP, INPPL1, IPCEF1, IPO8, IQCE, IQGAP1, IRS2, ITGA2, ITGAM, ITGAX, ITGB2, JAZF1, KBTBD11, KCNC1, KCNE3, KCNH2, KCNH5, KCNK6, KCNN2, KCNQ3, KCTD1, KCTD12, KDM7A, KIAA0825, KIAA1217, KIF14, KIF1C, KIF20A, KIF2C, KIF4A, KLF13, KLF4, KLHL8, KLK11, KMO, KMT2C, KNL1, KNSTRN, KNTC1, KYNU, LGALS1, LGALS2, LGALS3, LGSN, LILRA2, LILRA6, LILRB3, LILRB4, LIN7A, LMNA, LMO3, LMO4, LMTK1, LPAR4, LPGAT1, LPP, LRG1, LRGUK, LRP1, LRRC8C, LRRK2, LRTM3, LY86, LYN, LYPD8, LYST, LYZ, MACROD2, MAFG, MALT1, MAP3K1, MAP4K4, MARCKS, MBD2, MCM8, MED13, MED13L, MEGF9, MFN2, MFSD2A, MGAM, MICAL2, MIDN, MILR1, MIS18BP1, MITF, MNDA, MOB3B, MPEG1, MPP2, MROH1, MS4A14, MS4A4E, MS4A6A, MS4A6E, MS4A7, MSL1, MSR1, MTCL1, MUC12, MUC19, MUC3A, MUC6, MYH15, MYO15A, MYO16, MYO1C, MYO1E, MYO1F, MYO3A, MYO3B, MYO6, MYOF, MYOM3, NADK, NAMPT, NCAM1, NCF1, NCF2, NCOR2, NEB, NEIL3, NEO1, NETO2, NFAM1, NHSL2, NID1, NLRP12, NMU, NR5A2, NRBP2, NTRK3, OGFRL1, ONECUT2, OR10AC1, OR1A1, OR4F17, OR52I1, OR7C1, OR9G1, ORC6, OSBPL8, OSCAR, OTOF, P2RY13, P2RY2, PABPC3, PADI2, PAK3, PARD3, PARPBP, PC, PCSK5, PCTP, PDE4A, PDE4D, PDLIM4, PDXK, PEAK3, PEDS1, PGR, PHACTR3, PI4KA, PICALM, PID1, PIP5K1A, PKHD1, PKHD1L1, PLAUR, PLBD1, PLD1, PLEC, PLEKHA2, PLEKHA3, PLEKHG1, PLEKHG7, PLK1, PLOD1, PLPPR3, PLXNA4, POLN, POLQ, POP4, POTEG, POTEI, PPARGC1A, PPARGC1B, PPFIBP2, PPIF, PPP1R9B, PREX1, PRKAG3, PRKAR2B, PRKCA, PRKCB, PRKCD, PRKN, PRLR, PROK2, PRR11, PRRC2C, PTAFR, PTGDS, PTGER3, PTPN12, PTPN14, PTPN18, PTPRB, PTPRE, PTPRF, PTPRG, PTPRJ, QKI, RAB11FIP1, RAB31, RAPGEF1, RAPGEF5, RASGRP4, RASSF4, RBM47, RBMS1, RBMS3, RCN3, RELN, RHAG, RIC1, RIPOR2, RNASE2, RNASE6, RNASEK, RNH1, RNPEPL1, ROCK2, RPH3A, RPS6KA3, RRM2, RTTN, RUMY1, RUNX1T1, RXFP2, RYR1, RYR2, S100A10, S100A11, S100A12, S100A8, S100A9, SAMD4B, SAMHD1, SASH1, SAT1, SATB2, SCGB3A2, SCLT1, SCPEP1, SCUBE1, SEC24D, SEC63, SEMA3B, SEMA3E, SEMA4D, SEMA5A, SERINC2, SERPINA1, SERPINB10, SERPINB2, SGCD, SGK1, SGMS2, SGO1, SGSH, SH3BP1, SHC3, SHROOM3, SIK3, SIRPB1, SIRPB2, SIX1, SIX4, SKI, SLC11A1, SLC14A2, SLC16A10, SLC16A3, SLC1A2, SLC22A15, SLC24A4, SLC25A20, SLC25A37, SLC2A14, SLC35G5, SLC36A1, SLC4A3, SLC5A3, SLC8A1, SLCO4C1, SLFN5, SLIT1, SLPI, SLTM, SMAD2, SMPDL3A, SNTB2, SNX24, SNX27, SNX30, SORT1, SOX13, SP1, SPC24, SPC25, SPECC1, SPEF2, SPOCK1, SPTA1, SPTBN2, SPTLC2, SRGAP1, SRGAP3, SRRM4, SSH1, ST3GAL6, STK11IP, STK31, STOML1, SULF2, SVEP1, SYCP2, SYNPO, TACC2, TADA3, TAOK1, TBC1D10B, TBC1D30, TBC1D5, TBC1D9, TDRD9, TEP1, TGFB3, TGFBI, TGFBR3, TGM2, THBS4, THSD7B, TIMP1, TLCD4, TLE4, TLR2, TLR4, TLR5, TLR8, TMEM170B, TMTC1, TNFAIP2, TNFRSF1B, TNFSF13B, TNFSF15, TNIP3, TNNT1, TNS3, TOP2A, TPRG1, TPRN, TPX2, TRDN, TREM1, TRIB1, TRIM25, TRIM28, TRIM66, TRIP12, TRPC6, TRPM2, TRPM3, TRPM4, TRPM6, TRPM8, TSHZ2, TSHZ3, TTC28, TTK, TTL, TUBB2A, TUBB2B, TUBB6, TYMP, TYRO3, TYROBP, UBN2, UBR4, UGCG, UNC13B, UNC79, UNC80, UPF1, UPP1, URB1, USH2A, USP25, USP3, VASP, VCAN, VNN2, VSTM1, WDFY3, XAGE1A, XAGE1B, XPNPEP3, ZBP1, ZCWPW1, ZDHHC14, ZEB2, ZNF106, ZNF215, ZNF343, ZNF385B, ZNF503, ZNF512B, ZNF518A, ZNF532, ZNF641, ZNF782, ZPLD1, ZSWIM6

Column: 41467_2021_21650_MOESM5_ESM.xlsx-002_DE-CD34_Blasts_AP1_high
Caption: all four patients along with data from CD34+ bone marrow cells of a healthy individual**2**  Supplementary Data 2
Genes (265): ABCA1, ADRA2A, AFF2, AGO3, AIFM3, ANKRD28, ANKRD42, ANP32B, AREG, ARID1B, ARL5B, ATF3, ATF4, ATN1, BCL2, BCL2A1, BCL3, BEST1, BIN3, BIRC2, BRI3, BTG2, CA2, CABLES1, CACNA2D4, CCL3, CCNL1, CCNT1, CD69, CD84, CD86, CDC25C, CDKN1A, CEBPA, CEBPB, CFD, CHMP1B, CITED2, CITED4, CLASP2, CLEC11A, CLEC7A, CNBP, CPA3, CPVL, CSRNP1, CXCL8, DDIT3, DDX21, DDX3Y, DLC1, DMXL2, DUSP1, DUSP2, DYNLL2, EGR1, EGR2, EGR3, EIF4A1, EIF5, EMILIN2, EPGN, EREG, ERN1, ESYT2, ETF1, ETV6, EVI2A, F13A1, FAM117A, FAM53C, FLT3, FOS, FOSB, FOSL1, FOSL2, FRAT2, FUT4, GABARAPL1, GADD45B, GAPDH, GNAQ, GOLGA6L7, GOLGA8N, GRAMD4, GRB10, GRK2, GSE1, H2AC18, H2AC19, H2AC20, H2AC21, H2BC21, H4C9, HBEGF, HDGF, HIPK1, HIRA, HMGA1, HNMT, HNRNPU, HOXA5, IBA57, IER2, IER5, IL17RA, IL6ST, INSR, IRAK3, IRF2BP2, IRS2, ITGA2B, JARID2, JMJD6, JOSD1, JUN, JUNB, JUND, KCNE3, KIF9, KLF11, KLF13, KLF2, KLF4, KLF6, KMT2C, LAMP1, LAT2, LDB1, LETM2, LMO2, LMO4, LRP1, LRRFIP1, LTBP1, MAFF, MAFG, MARCKSL1, MCL1, MEPCE, MICAL2, MIDN, MLEC, MRC2, MT-CO1, MT-CO2, MT-CYB, MT-ND4, MXD1, MYADM, MYB, MYLIP, N4BP2, NAMPT, NBEAL1, NDRG1, NFKBID, NFKBIZ, NOP53, NR4A1, NR4A2, NR4A3, NSD1, NUFIP2, OTUD1, PABPC1, PAXBP1, PDZD8, PER1, PGPEP1, PIK3CB, PIM3, PKD2, PLAUR, PLD1, PLIN2, PNRC1, PPP1R15A, PPP1R16B, PPP1R27, PTCH2, PTGER4, PTGS2, PTMS, PTP4A1, PURB, QKI, QSER1, RAB32, RAB44, RASGRP3, RB1CC1, RBBP6, RBKS, RFX8, RGCC, RGS1, RGS2, RHOB, RHOU, RNF130, RPL28, RPL39L, RPS28, RRP12, RSL1D1, RSRC2, RUNX1, SAT1, SBDS, SCUBE1, SERTAD1, SFPQ, SGK1, SH2B3, SH3PXD2A, SIK1, SKIL, SLC2A14, SLC2A3, SLC2A6, SLC37A1, SLC3A2, SOCS3, SPA17, SPECC1, SPN, SPPL3, SRF, SRGN, SRSF7, ST3GAL1, STK17B, SYCP2L, TAF13, TAMALIN, THSD7A, TIMP2, TLR2, TM9SF3, TMEM65, TOP2B, TPM4, TPT1, TRA2B, TRIM24, TRIM28, TRPS1, TUBB2A, TYW1, UBE2S, VAMP8, WDR74, WIPF3, WRNIP1, YBX3, YRDC, ZBTB10, ZBTB16, ZBTB21, ZEB2, ZFAND5, ZFP36, ZNF609, ZSCAN31

Column: 41467_2021_21650_MOESM5_ESM.xlsx-002_DE-CD34_Blasts_AP1_low
Caption: all four patients along with data from CD34+ bone marrow cells of a healthy individual**2**  Supplementary Data 2
Genes (221): AKAP19, AKT1, ANGPT2, ANKRD11, ANXA2, AP5B1, ATXN2, AZU1, BAHCC1, BCL2, BTBD2, CA2, CACNA2D4, CARD9, CCL3, CCNA1, CD84, CDV3, CEBPA, CFD, CITED4, CLC, CLEC11A, CLEC12A, CNRIP1, CPA3, CPVL, CREB3L2, CSF1, CSF1R, CSF2RB, CSTA, CT45A1, CT45A10, CT45A2, CT45A3, CT45A5, CT45A6, CT45A7, CT45A9, DDX3Y, DLC1, DMXL2, DNAJC6, DPEP3, EGR1, EGR3, ELANE, EMILIN2, ENO1, EREG, ERN1, ESYT2, ETV6, F13A1, FAM120A, FBL, FBRS, FCER1A, FCGR1A, FLT3, FMNL1, FOS, FOSB, FOSL2, FUT4, GADD45B, GATA1, GM2A, GMPR, GNAQ, GNAS, GNB1, GOLGA8M, GOLGA8N, GPHRA, GRAMD4, GRB10, HCK, HDC, HDGF, HIGD2A, HIPK1, HNRNPA2B1, HOXA5, IGBP1, IL1RAP, IPO7, IRF2BP2, ITGA2B, ITPRIPL2, JUND, KBTBD11, KCNE5, KCNH2, KCNK5, KLF1, KLF13, KYNU, LAMP1, LARP1, LGALS1, LIN7A, LMO2, LMO4, LNPEP, LOC400499, LRG1, LRRC47, LTBP1, LYST, LYZ, MED13L, MFSD1, MFSD2B, MIDN, MLEC, MPO, MRC2, MRPL44, MS4A2, MS4A3, MSL1, MT-CO2, MT-CO3, MT-ND5, MYO6, MYO9B, NDRG1, NEU4, NIBAN1, NLK, NOP53, NR4A3, NRG4, NRXN2, NSA2, NTRK1, NUFIP2, P2RX1, PABPC1, PABPC3, PABPC4, PBRM1, PDZD8, PER1, PIK3CB, PKD2, PLAUR, PLD1, PRG2, PRSS21, PRTN3, PSTPIP2, PTGR3, QKI, QSER1, RAB44, RASGRP3, RGS18, RHEX, RNASE2, RNASE3, RORC, RP2, RPA4, RPL26, RPL28, RPL39L, RPLP1, RPLP2, RPS24, RPS28, RPS6KA3, RSL1D1, RUNX1, SERPINB10, SIK3, SKIDA1, SLC25A28, SLC25A37, SLC26A2, SP1, SPAG6, SPN, SPPL3, SRF, SRGN, SRP14, STXBP5, SYCP2L, TAF4, TARP, TENT5A, TFR2, TIMP2, TLR2, TMEM164, TMF1, TPM3, TPSAB1, TPSB2, TPSD1, TPT1, TRIM28, UBE2M, UBN2, UBR4, VAMP8, WDR49, WIPF3, XAGE1A, XAGE1B, XYLT1, ZBTB16, ZBTB44, ZDHHC1, ZEB2, ZFAND5, ZFP91, ZNF609
